Paper: PMC11468970
Source: Rummagene, which extracts columns of genes from supplementary tables. Genes are given as human symbols even where the study used another organism, and not in the table's order.

Column: ADMA-34-2100245-s001.pdf-2-C18
Genes (20): BBS9, C12orf57, C2, C3, C4A, C5, C6, C7, C9, CD82, CDK5RAP1, CKLF, MIEN1, NUCLEOLIN, PLAC8, POLR3F, POLR3G, POLR3H, SUPT20H, TBL1XR1

Column: ADMA-34-2100245-s001.pdf-3-F4
Genes (9): ATP5PF, F10, F11, F12, F5, F7, F8, F9, MAMLD1
